Paper: PMC9297641 (part 8 of 92)
Source: Rummagene, which extracts columns of genes from supplementary tables. Genes are given as human symbols even where the study used another organism, and not in the table's order.

Column: 12920_2022_1306_MOESM3_ESM.xlsx-GO_gene_sets_used_in_the_GSEA-Unnamed_43
Caption: Additional file 3. GO and KEGG gene sets used in the GSEA
Genes (2350): SNRPA1, RB1CC1, ATP6V1A, CDC16, EVL, DHX8, RPL18A, SESN2, GTF2F1, HK3, SHMT2, SHMT1, MYOC, DOCK9, RBMX, TCF4, PTX3, NEK10, PHB1, RYR1, EPHB4, CACYBP, CNKSR2, SFRP1, PLCL2, CDKN1C, NPHP1, AKR1C3, PDK2, RBPJ, IRF4, VPS11, POLR2C, GSK3B, ELN, MYB, ILDR1, KLRD1, CORO1C, UQCRFS1, LBX2, AIRE, SPINK9, LRP6, PMS1, ANXA6, HRAS, PDGFB, COASY, SCARB1, ACVR1, ZWINT, ALG14, IFIT1, HMGB1, FOXE3, GLI1, UNC13A, ADAMTS10, ASMT, PKD2, YTHDF2, NCBP1, AP4B1, SEMA7A, BRSK1, SLC25A20, SLC8A2, JAM3, SIRPG, CYP11A1, RAB11A, PHKG1, TBC1D9, ABCB7, COL17A1, ATP2B3, CDH23, VIP, SASH1, CAT, AZGP1, GTF2I, FLI1, MERTK, SCCPDH, SLCO4C1, PIK3CA, MC1R, NEK2, DISC1, PPP1CB, RIT1, SREBF2, YY1, LCP1, DEAF1, MMP9, CECR2, MSH2, IL33, CCDC13, COL6A2, EXOSC2, WARS2, ZNF41, ABCA1, SSTR2, IL9R, COL11A1, STX2, AUTS2, RANGAP1, SQSTM1, CFI, PRKRIP1, PYGB, SMN1, MAP2K5, KIAA0586, ANAPC5, SPRR1B, RAB12, SLC35A1, CD81, GABRA2, ZIC2, DDX31, RPL3L, WDR35, TCP11, SNF8, SETX, AHSG, ST3GAL1, ANXA2, NLRP1, CBS, PRDM9, FGF17, ABCC2, AMN, WDR46, BACE2, HYCC1, TRPM2, NEK4, DHCR24, BIK, PNPT1, ALG9, SIX3, CEP164, TGFBR1, ASXL1, GPAA1, SPATA4, LSM4, ANXA3, TICAM2, RALA, ARHGEF2, GCDH, PLXNA1, TAF5L, NUPR1, WFDC11, TSPYL1, COL12A1, MITF, GDI1, ATF4, RARB, DHX9, DGCR2, FAT4, FBXO4, ACOX2, PRSS12, SHOX2, CDC50A, DCLRE1C, EOMES, RAB8A, MKKS, CHD2, UCK1, BAP1, DCUN1D3, L1CAM, P2RX2, BPI, CLCNKB, MST1, IL6R, HLA-DMB, ZBTB7B, OTUD3, RAB23, SMARCB1, OAZ3, GYG1, ERRFI1, P2RY6, NKD1, NGFR, MAPK14, NAPB, GSN, CASK, YEATS4, JUP, IL5RA, SPTBN4, CRX, DHDH, DKKL1, NME3, TGFB3, GTPBP2, PRMT1, PTK2B, CD1A, VPS37A, SESN3, RPS3, S100A12, CPLX2, EYA4, SNX5, MAGEF1, SLC45A1, HSPB1, EML5, VAMP2, ALPL, MTR, BCL11A, FHIT, TRAF6, IFNAR1, ASCL2, TNFRSF19, TNC, THAP7, FSCN1, MIER1, SLC39A8, TGIF1, FLII, ABAT, GATA1, EGFR, AGGF1, PIN1, SERPINB7, NDUFS2, SPEN, CTSH, GRN, ACE2, SLC20A2, F2RL1, KCNJ2, EXT1, TRUB2, PLCE1, CRKL, REST, ABCG1, BNIP1, SHF, IRS2, PPFIA1, NDST1, CAMK2G, BCL3, TRPC4, CTSZ, VDR, CRMP1, G6PD, VNN1, TSPO, GOPC, WDR36, WFDC5, PGAP1, CANX, EPHA4, XPA, FANCG, HNMT, FGF23, VPS13A, SLC26A5, BCL10, DDIT3, PEAR1, PTPRC, MYLIP, HMGA2, SOX4, AP4S1, CBR4, GFM2, FBXW7, HLA-DQB1, CDH2, PNPO, IGF1R, SKI, RERE, PAX2, EHD3, FEN1, SEPHS2, KCND3, SMARCD1, RPS6KB1, TBX19, GATA2, ZNF675, NDUFS1, ENTPD7, OR4D2, OR5D14, BTD, POP1, SLC34A3, RSPO2, PALS1, TPI1, PHKG2, REXO1, SEC23A, CLDN1, GRIK2, NDUFB5, FIBP, EPHB2, SLC3A2, PSTPIP1, NLGN1, PIGO, OAS2, PELO, CCL2, B3GAT3, PDGFRB, MT1B, PHKA2, IER3IP1, CAV1, ADNP, SMARCE1, IKBKG, SMCHD1, ARRB2, CXCL9, CRADD, RABGGTA, DAD1, IL21, MTA3, FBLN1, TNFRSF12A, DBN1, KCNQ1, LPL, MYH4, PLA2G4C, CMKLR1, PPARA, KIT, HOXB3, IRAK3, SHOC2, FOXJ1, COL2A1, MAN2B1, HAVCR2, ECHDC3, CA2, BMP2, RAB11FIP4, MTAP, FGF1, ISL2, PTRH2, RRS1, HSPA5, KCTD1, IFNA21, IGHMBP2, ADAMTS1, GOLPH3, SFTPB, UPF2, NPTN, SDHB, BCL11B, TRAF3, ACTB, EZH1, DDX46, ENO1, GABRD, SLC3A1, PKHD1, SPATA22, OXTR, ME1, FGA, CENPE, MYC, PSMB5, CREB1, TRH, MTRR, PNOC, USH2A, MPP7, CISH, ELAVL1, CD22, NEU1, GMPS, NDUFB10, DOCK6, ZFYVE27, IL18BP, MCTP2, COMMD1, GNPDA2, SERGEF, DGKZ, TACC1, SETDB2, MEN1, SIRT4, TEP1, CNOT7, CHD7, CXCR4, CASP8, PAPOLG, ACOT12, RFC2, NUP54, GDF5, SMPD1, MAPK8, PIK3CG, CLDN5, SCN5A, TYSND1, HMGCR, WIPI1, ERF, TCN2, MOXD1, SMARCA4, DNAJC5, COL13A1, LMOD1, CPEB4, ITGA7, LONP2, RTTN, ZBTB1, TAF7, NTRK2, FBXO8, NTRK1, AMDHD1, GLI3, SPAST, HOXC10, PNPLA8, NODAL, CDK10, RNASEH1, TMTC3, RANBP3L, VEGFB, POLR3K, ALKBH7, PMAIP1, MPL, SLC27A1, RSPRY1, LIMK2, PMF1, CCND1, MYL4, TNNI3, ANTXR1, NFE2, POU2F1, RPS10, UMPS, CCT5, PCBP4, MRPS11, FGFR3, MEA1, SEMA3E, FAM3A, CSNK1A1L, ATP7A, GTF2E2, SMARCAD1, PSMD3, DMXL2, HSPA2, HPS1, FXYD5, PKP2, NUDT1, PLCB4, HOXB5, DVL1, DLG3, RPS15A, RPS14, NUP35, SRCAP, CNOT4, RUNX2, CD74, NEK1, HMGCS1, AIFM1, GDF9, PHKB, PTK2, DLST, NLGN4X, CD244, E2F1, GSPT2, COQ2, CD3D, MCM2, RPL5, CRHR1, NR1H4, MUSK, NIPA1, ROCK1, HSPA1A, PLCG1, ARF6, HADHA, SCRIB, FOXC1, TNFRSF1A, STK38, SERPINB1, RAB24, HIF1A, RAPSN, VPS33A, ERGIC3, OSCAR, SPTAN1, WDR19, PRC1, MMP8, DCC, CPNE5, PML, HIRA, RORA, RAB11FIP5, DCTN4, CFAP418, DAZ3, HSPA8, PRKAR1A, PRMT2, NCK2, SPRED2, INS, PEX14, GABARAP, LMX1B, MSR1, CDK5R1, KCNJ10, RAB11FIP3, RELA, DHTKD1, HLA-G, EGFLAM, PDE6D, SCG5, SPTB, IMPA2, STXBP5, MYH3, FBXW11, POFUT1, CSPP1, ALG2, FKRP, ABCB8, TRAM1, STXBP2, IL27, PPP3CA, DGKH, RPS6KA3, CCR7, CSNK1D, CDKN2A, PDE3A, AVP, ITSN1, TBCE, GNAS, SACS, RAB4A, EPHA3, NCKAP1, PAFAH1B1, IFT140, RIF1, RAB13, KCNG2, SH2D1A, SHANK3, ATP6V1B2, NRP1, FES, WAC, BMPR1A, SLCO2A1, NBR1, TBC1D7, NBN, BTLA, MYEF2, PDZD8, NLGN3, ACAA1, FOXP3, DGKD, PPP1R9A, DDX6, STAC, LAT, ERBB2, LRRC8E, SIRT2, CD160, SMARCC1, DYRK1A, AQP9, SERPINF1, SPATA2, SERPINA9, PTPN11, PIK3CB, FUT7, PURA, MYH7, B4GALT7, NDUFS8, PTK7, ATP2A2, BARD1, LTBP4, GSS, PDPK1, MAPRE3, MBP, ENTPD4, AKT1, OSBPL7, IL16, HES5, SHH, MYCN, H6PD, SMAD4, MVK, GSTP1, MME, PPP1CA, KCNK18, HOOK1, GAD2, ANK3, CDC14B, CTNNB1, CFD, GLDN, DNAJB13, BUB1B, ENPP1, AASDH, CLCN2, LMAN2L, ADRB2, MAP4K2, KPNB1, PPP1R12B, SRXN1, PEPD, OVOL2, NOLC1, LGALS13, VAC14, SULT1A3, SMARCD2, CMTM3, CAPN10, ZNF205, CCBE1, NEDD4L, STAT3, DNM3, LIMK1, FOXK1, LRRTM2, EREG, HLA-DPA1, SLC25A27, WNT7A, PLK3, SLC6A4, SNX14, LAPTM5, TPM1, AKR7A2, MGMT, LBP, SMO, NDUFA1, MAPK3, SMAD3, MAP3K8, PISD, SNRPF, RNASE6, SLC7A3, BLM, ATP1A1, PIK3R2, BRCA1, AVPR1A, PMP22, NDN, SULT1A4, PLA2G2D, MAN1B1, TCOF1, ARC, CXCL14, DNAJB2, UNC13D, SLC2A1, F5, LIMS2, FGD2, EMD, MAN2A1, TIE1, NUP214, TAL1, BNIP3L, CLASP2, GBA2, GLA, LGALS3BP, COLQ, GAS2L2, PCDH11X, FANCD2, KIF5B, PNKP, ZMPSTE24, PDE9A, PYCR1, GTF2H2, IGF1, ARMC2, NCDN, CD19, INSC, LGALS12, NKAP, PTN, NSUN2, MYO1D, TRIM37, FLOT2, AGL, HFM1, RUNDC1, TAF4, CTR9, ABCD1, PRKCD, RAC2, SYK, RPS4Y1, DRD3, CDT1, HDAC2, CD28, CLCN5, MPI, EFNB2, SLC1A2, CMA1, TMED6, MLYCD, TGFB1, AP3B1, CLN3, GAB3, KIF11, NRCAM, EZH2, MADD, COPS2, XRCC1, MLH1, GATA4, PAK2, CCR6, YES1, RNF6, KCNJ14, HEG1, GOT2, IL12RB1, WNT5B, PDIA3, PCSK9, NGLY1, VCP, CATSPER1, PBX1, RPIA, ACACB, COL6A3, DIO3, WT1, NBEAL2, BAK1, FGF2, TCF3, AHCY, PRKAG2, DNMT1, DTWD1, GREM1, NEFL, BAX, MTPN, SNRPB, GFI1B, CTDSPL2, CYP2F1, RELN, MTM1, KIAA0753, IFNA14, FOXM1, ETFB, SLC1A3, PALM, NR2F2, EEF2K, WFDC10B, CYB561, HLA-DRB1, BOP1, RTN4, NOS1, BAG4, KCNMB1, ASTN2, TBC1D14, COL8A2, CPAP, FCGR2C, DET1, GDI2, BANF1, TSC2, EXPH5, CLDN7, TRPV4, ELOVL3, MEGF10, FANCM, OSBP, ATXN3, RRM1, JARID2, POLR3A, PARP9, CNN3, HELLS, RARA, GRIN2B, IL21R, B3GNT4, MFAP4, KRT3, ELAVL4, USP51, NOVA2, DLC1, RPE, UBE3B, LMOD3, PSMB7, HAAO, NUP43, CERK, NUP107, CDKN2B, VEGFA, CHRNA10, PDCD10, DDX11, DNAI1, ATP6AP1, PCDHGB3, BTG3, HSF1, IRGM, CNOT3, EED, SLA2, ITGA2, IRF5, CELSR2, HPN, AFG3L2, SLITRK3, CNR2, FBXO7, SNRPN, GSC, RAB3IP, FANCC, CNGA2, KLRC4, GATAD2B, CD4, PEX26, RGS4, GPR161, UBE2T, FGF5, DYSF, EDN1, IL10, UPF3B, CYP2A7, NFYC, GFI1, RHOT2, GHRL, CACNG8, KIF3C, CHMP2A, WNT1, ITGA3, LIG4, LAMP3, BIN1, ARX, C9orf72, RPL17, CNBP, BMP7, SPTLC3, SUDS3, TIMM22, OPA1, PLCL1, FUCA1, TTN, PSMA2, ASH2L, CTSD, ST8SIA4, PEX16, PMPCA, SIN3A, ICAM1, ITPKA, CDC40, TRAPPC2, SNCA, MKS1, SPPL3, UTRN, SYT3, RUNX3, LIN7C, RBM10, ITGB4, TERT, RPS26, NAP1L1, NME1, BMF, PPP3R1, CYP8B1, PHEX, DHODH, HEBP2, COX7B, SLC16A2, RAB27A, CR2, NUFIP1, BBS2, EVC, GBE1, NTHL1, CREB3L1, NUP188, HLCS, RBMS1, NPM1, CHI3L1, GATA5, CD83, EIF2AK3, OMA1, SLC9A7, XRN1, PSMB9, OTOG, ADAMDEC1, RFC1, SLC4A2, CTSC, COX15, MAD1L1, RTKN, DOCK8, FBXO32, SDHA, KIF3B, HTR1A, CHRNE, STX1A, IL1RAP, FLT4, LIN7A, POLG2, MAPK8IP1, HBZ, WDFY1, RGPD4, EPN2, RIN2, IDH1, NDUFS3, DSG4, TRPM4, OSTM1, BACH2, CTNS, SYNGR4, GCLM, WDR37, EIF2AK4, CPLX1, IL6ST, FOS, OTUD6B, EFNB1, RNF175, STRC, NR0B1, GPAM, SDHD, TRPS1, VWF, DUSP22, CREBBP, PIGX, C4A, CNR1, CLPP, FURIN, PKD2L1, RNF113A, RFWD3, CPS1, TSC1, PER2, NOTCH2, ALB, SLC25A11, FXN, STAMBPL1, PODXL2, UBE2C, THOC1, BRAF, CRHBP, LRP1, SMARCA5, GYPA, HTRA1, DHX36, SNX4, TMEM126A, PDHA1, DDX19A, NUP85, FBP1, PRKCG, BDKRB2, SIRT7, TGFBR3, CYBB, FGFR4, SLC6A11, RHOBTB3, GNMT, PSMD12, NFE2L2, IQCB1, SRF, NIN, UCP1, GSPT1, SLC25A24, TNFRSF13B, HSD17B4, ABCA5, COG4, MAPRE2, BCL6, COL10A1, IL1RN, AP3B2, NEK9, CKS2, CHN1, KCNJ15, CD47, SIX4, ATP6V0D1, LRP5, AP2A1, SQLE, EXOC8, CLTC, CERKL, EPS8L1, KLF1, TNF, CTSL, FH, IL15, PPP2R1B, RP2, HSD17B6, PDLIM3, SPRED1, MAP2K1, SLC29A3, PAXIP1, QRSL1, CYLD, DNAAF11, FCGR2B, DRC2, ST6GAL1, CLDN20, CCNY, GAA, ATP6V1E1, BCL2L12, CLCN7, CNGA3, KIF5A, EP300, CSTB, PTPN6, CXCL12, MMP14, SLC45A2, JUN, DTX3L, ANGPT1, DMD, HDAC4, SP8, SYNE1, ELF1, SLC7A7, ADD2, HFE, DEFB106B, RPL27, ABCD4, GGA3, MAP3K5, FCER1G, CFH, IL18, FGF20, NTSR1, THRA, ACTN2, PSMD1, NLK, KRTAP10-2, PLB1, FFAR1, NONO, PLS1, CAMK2D, ZCCHC4, PNPLA2, LATS2, CCNB1, METTL3, SNAP29, TBX3, TERF2IP, AURKA, PAWR, DLD, TAP2, NAB1, WBP4, MECR, ITPR1, ASTL, XRCC2, TLR8, KRIT1, MAGEL2, LEP, CYFIP2, SWAP70, RAP1A, LMAN1, SRGN, ERCC6, MDM2, DPP9, PEX13, TK1, MCEE, F2R, MRPL20, MAPK7, DDX10, CYP26C1, MBNL3, RANBP2, NMT1, SLC6A9, DUSP3, GNAQ, MCCC1, GABRB3, DLL1, DNASE1L3, DHX29, PTPN22, GAS6, DNAJC3, CD36, PTAFR, GNRH1, RPL32, CYP11B2, CNGB1, RPL37, MPO, CCDC14, FLNB, ATP1A4, EIF2B5, MRPL4, ARSB, LRFN3, PLCG2, ELOVL5, MYOCD, TERF1, PIK3CD, PTPN2, KCNK10, CLDN17, ALPK1, EML3, BRD2, SYCP3, SYNJ1, FXYD3, LBR, PREPL, GCAT, HGS, PAX8, RAD21, VPS41, HRK, CYP1A1, TSEN2, BDNF, COG2, DPEP1, COL1A1, GJA5, FNTB, ABCA2, NUMA1, TPPP, HOXD13, BNIP3, HSP90AA1, MSH6, NDRG2, EPHA1, IL2RG, ATG4A, UROS, PSMC6, KCNN4, NLRP3, EFHB, SELE, ELOVL6, IMPDH2, KRT15, DAXX, NOMO1, PI3, HOXA7, RNF168, TPRKB, GPR35, NR3C2, OSBPL2, MLH3, HTR2C, SGSH, SH3GL3, CCL8, CYBA, CASQ1, ZDHHC2, CD40LG, OTUD4, NEDD9, GCLC, SPTBN5, CYFIP1, HESX1, SPINT1, GAN, NAGS, WNT3, RAD23B, TOP2A, ARID2, BGN, EXOSC3, ADCYAP1, MEF2C, ACADVL, LGALS1, RPL7, HMBOX1, EGR2, MLLT6, SSB, IRF6, SCARF1, APH1B, P2RY12, MRPL30, DUSP26, TMEM107, ARNT, TUBB, ABCG5, PSAP, NIPBL, HLA-DRB3, GRB2, FBXO5, AXL, AP1G1, MESP2, KEL, XPO4, SAMD8, CARD9, SLC29A4, CHST3, POLA1, TSG101, PCNA, GAPDH, TBC1D24, POLR2F, ELOVL4, TLR2, B4GALT6, EVC2, UGDH, GPX1, GALK1, LDLRAP1, BRF1, SOAT1, YWHAE, LLGL1, SREBF1, JAK3, TAT, HMGCL, SCARB2, CDC34, BSCL2, INSR, MYBPC3, ANGPTL6, TSLIG3B, SMAD5, NTNG1, ATXN1, SPAM1, MRPL52, HS3ST3B1, ATF5, POLD1, BAZ2B, WAS, CNTN6, PDE4D, STX19, TAF13, SOS1, RC3H1, ITPK1, KLHL12, CLEC5A, GADD45A, MAFA, CTSK, SLC25A13, SDF2L1, ADD3, NMNAT2, BICD1, ADRA1B, JAG1, EPB41L1, CRK, RCC1, NOBOX, CTTN, ZBTB7A, AGER, SMPD2, NFKB1, PIGL, BLMH, KDR, WNT16, C6, FOXRED1, DVL3, GTF2IRD1, FLNA, POLR2H, PPP1CC, SLC26A2, ATP2B4, RPS23, OR8B12, IL23A, CNOT2, ZFPM1, APOBEC3C, MYCBP2, GRM2, RIPK1, SORT1, DPY19L2, ZSWIM6, AURKB, MYLK, SSX2IP, DISP1, C19orf12, KCNJ13, DSCAM, POLR2K, SLC39A13, TACSTD2, STOML3, SPOP, NPHP4, PLK1, SLC38A4, KCNE1, SNRPD1, CLSTN1, AHI1, NLE1, MMP2, SERPING1, SRGAP1, APOC2, SEC23IP, RDH10, RTN1, UPB1, MSTO1, GTF2H1, TNNT2, TNFSF12, EMG1, MDGA1, TFAP2A, SLC17A5, ZAP70, RAP1GDS1, LAMP2, PRF1, GLB1, SLC35D1, OTP, ROCK2, CYB5R2, CUL7, CX3CR1, ZDHHC7, ADAR, PFKM, SGCA, PYCARD, RUNX1, IL7, ABLIM2, MADCAM1, FGL1, SLC25A22, MAD2L2, STOM, CCR2, CNIH3, AP4M1, GTF2H5, ARID1A, KCNN2, PTEN, REV3L, LEAP2, MPV17, PLK4, MTHFR, SOX8, NTNG2, AGTR2, INCENP, LAMC1, KISS1R, ZFAND6, ADPRH, GTF2B, PPP2CA, SEMA6A, MYO1G, F11R, PCYT1A, SYT12, FHL1, FBXL15, FBXL16, TRAK2, YWHAH, HLA-B, FYN, NFKB2, FAP, CD33, FANCF, ATP11B, POLM, CALM2, NOG, ERCC3, GTPBP4, PLS3, GGA1, NDRG4, PRKCE, CD200, MRPL16, NF2, KRT17, HBA2, DRC4, FBXO38, DIP2B, MAGED1, PARK7, PPARG, CLSTN2, SLC6A7, OR1S2, RPS7, ABCB1, IFT52, RELB, HOXD9, PIK3R1, CLTB, CYP2S1, TRPV6, ANTXR2, DES, KCNH4, CYP7A1, SLC2A4, GCH1, TBX20, ARF1, SETD3, PCDH19, MYOZ1, IL6, USP47, CLTA, FXYD2, CHAT, SELP, C1R, GNAI2, RAB22A, FOXF1, TFRC, PDCD4, PIAS4, DYNC2LI1, NKX2-6, PLEKHM1, APOC1, PAX1, DUSP1, INPPL1, LTBR, GFM1, ZDHHC19, CD1E, LAT2, ANAPC1, GRHPR, BRSK2, CEP55, HTRA2, HCK, SP110, SULF2, OPTN, P2RX4, FANCB, PSMC2, CAMK2B, STXBP3, GPT, ASCC1, DEFA1, CC2D1A, GCG, TTBK2, SH3GLB1, TDRD9, PFN1, B3GALT1, GATA3, PPP1R12A, PALLD, PSAT1, IL4, SFRP2, TRPV1, CDC42, CHRNA7, CDKL3, PSMD4, APOBEC3G, BTBD3, KCNJ8, SNW1, ERCC1, PRELP, GNAI3, MTMR2, UBE2A, WDR5, UBE2G2, GNPTAB, PTTG1IP, SAV1, SNX1, PSMB8, TRIP12, HTR1D, EXT2, TAF1L, BMP6, DPH1, MYL2, PRKCZ, HLA-F, POLR2L, PRDM14, ZHX2, MRPL32, PTPN1, CTCF, PDLIM7, DYNC2H1, KLKB1, TCF7L2, HOXB1, TRIM6, MYF5, PRKAR1B, FXR1, PSEN1, NR6A1, SOCS5, NSD1, AHR, NCF1, CPSF6, POLG, CHMP7, HMGA1, PRKCI, CIRBP, FZD7, GRK1, DONSON, IFNA13, FGFRL1, CYP26B1, USP9X, EDNRB, ABHD4, SETBP1, BOK, PTPRS, SMAD6, PLCB1, BBS4, PHACTR1, SCPEP1, MYD88, ARG1, UBB, DDHD2, PROKR2, S100A9, LIF, DCLRE1A, DUSP7, PTK6, LGALS9, EXOSC4, VPS4B, ANKRD13B, MAT2B, KLF4, TXK, DCUN1D4, ALG3, DYNC1I2, LIPE, DYNLRB1, PARP10, CSNK2A1, RPLP0, NOL11, KIDINS220, FKBP1B, RPS28, HMOX1, TEAD2, ANK1, APBA2, PCGF1, POR, TSEN34, DCTN1, HLA-A, PLAA, LCK, SIRT1, HDAC8, SCNN1D, TRIM69, SPHK1, RBM28, SOX18, CNDP2, SH3RF2, USP10, BBC3, SLC38A6, SERPINE2, JDP2, CGB1, DICER1, HLA-DQA2, ECT2, DPP4, PEA15, EPS8, ADA, KCNQ2, GCKR, GPC3, DHCR7, PPM1B, IFNG, ROPN1B, NSDHL, AMOTL2, TSEN54, ITGB3BP, ACTL6A, SLC39A12, PUS3, TMOD3, DEFB124, DSP, EHHADH, GRIN1, ARSA, CALM1, RAB21, DGKQ, PPP1R9B, MNDA, PLTP, PDSS2, SLC44A2, KRTAP20-2, DUS3L, ENO3, CSH1, OPLAH, DACT1, NEFH, MDK, STXBP1, NDUFB11, ARF3, BRCA2, ACOT4, CALCA, IFI35, TWIST1, MAX, MEGF8, TRIM56, STK36, RTN4R, SH3PXD2B, SEMA5A, RP1L1, MLLT3, TMEM37, ESR1, PIGY, HOXA1, DPM3, AGPAT2, PEX19, SERPINE1, C12orf57, GBA1, GP9, SDHC, GJB1, IFT172, DNAJC1, ALDH18A1, CPT1A, RPL22, LMBR1, TP53, ERCC5, COL9A1, CSK, BID, METTL2A, PRX, ISG15, RIPK4, ENG, PENK, FASTKD2, APRT, EPOR, DIAPH1, BPGM, SEC24C, PLAGL2, LPIN2, TAOK1, PPP2R2A, SIM1, FOLR1, TYROBP, MECP2, ATP6AP2, XPNPEP1, UBQLN1, JUND, LRRK2, ADORA1, CHST2, NOM1, SPHK2, ORMDL3, FKBP1A, HERC2, CLIC2, SNAP25, STX12, HPD, UBTF, ATP1A3, GNE, PTPN13, COL5A1, STK24, SLC19A2, ST3GAL3, FOSL1, HBEGF, PIGA, CACNA1D, NDUFA12, PRTN3, MRPS23, DBNL, B3GALT6, RARG, PIP5KL1, SAR1B, GNAT1, PTGER3, SCN10A, MRPS2, COL1A2, OFD1, ADH5, NEXN, HNF4A, CHMP4A, IFIT5, PDZK1, OR2F2, MFSD8, ZNF639, SIX5, PANK2, CORO1A, SPG7, PINK1, MUC15, MBTPS2, WWOX, MOCS2, PDE6G, MACF1, TKT, DYNLL1, FABP1, GPR27, FBLN5, NPFFR2, MYADM, CD34, CTNNA2, LYN, RNF135, MAP2, KCNE3, DKK1, PCSK5, PCGF6, GP1BB, TLR3, HCN1, CACNA1A, EFNA1, DDR1, DENND3, FBXO43, RASSF1, GCNT2, BTAF1, CHD1, BSG, NR1D1, KIFAP3, FGF13, STAT1, E2F4, LEF1, OR5M3, DVL2, TF, PGM2, SLC44A1, NUF2, EPB41, ETF1, TREX1, RAC1, WDR81, ASH1L, PSMA4, ERLIN2, CTNNA1, UBE3A, CSRP1, SRPRB, EXOSC6, PSMC4, MED12, HSPG2, DNMT3A, TWIST2, TACR3, EXOSC9, RFC5, GIT1, JAK2, CYP27B1, IDE, FRZB, RFX4, ZMYND10, LSM14A, ZAN, STXBP4, TFAP4, ATR, TIAM2, LIPH, ATM, LUC7L, ITGA2B, RAB38, LHX4, SOX6, MYO1B, CUL4A, RBL2, PLA2G3, DNAJC15, PPFIA3, POLR3B, PAK3, CTLA4, OGT, PRKDC, MVD, DNAJA3, LAMA3, MRPS30, LDLR, GNS, MAD2L1BP, CLDN19, TBL1XR1, TMPRSS11A, CYP2R1, POMT1, COPS8, HEXA, ATRX, RABL2B, MTX2, HIC2, CNOT6L, ATXN2, ATP6V1D, COBL, ARG2, FBN1, KRT23, ARMC5, CLOCK, LMNA, ARL2BP, HEY1, VAX2, TRIP13, NOS3, VPS13D, GRIN2A, IL12A, IQGAP2, ABCA3, SLC25A4, ATP8A2, TBC1D16, TRIM46, ABL1, SLC15A3, KIFC1, DALRD3, CEP290, SRC, PRPF4, HK1, KCNAB2, DDOST, LRPAP1, NAGPA, RPL26, GSTZ1, MAP3K1, ERN1, TBX22, RRAS2, FABP5, APOC4, IDH3A, GDNF, SFXN4, NFRKB, PLCB2, CSNK2A2, XBP1, FECH, RAD51, PCMT1, SYNE2, CSNK2B, NDE1, TGFBR2, CD79B, CDH1, CSF2RB, RBM3, KRT18, CPNE1, SLC5A8, STMN1, HIP1, LATS1, RPL35, CRLF1, POMT2, DLG4, GPX4, CCNJ, TMCO1, SMG1, PARN, EPHB1, LRRC32, MDM4, AKR1B1, NQO1, ARL8B, GJA10, TRADD, TBL2, TESC, BMP1, PSMC1, SRI, WRN, EEF1A1, PEX1, CNTNAP1, ACSL3, PSENEN, ABCC9, ABCC6, ASB3, TGFB1I1, TUBG2, TUBG1, TOR1A, SLC39A14, RASGRP4, SLC38A5, EIF4ENIF1, AP3S1, SLC4A1, AACS, SMARCAL1, DAPP1, ANXA1, JMY, FAS, ASAH1, TNNI2, BCR, MYOD1, LIPA, ACBD5, MRPL42, ADAM15, FASLG, WNK1, RAB27B, EPC1, SYT9, TTC7A, SOD1, CHD4, NT5DC1, EPGN, PDE4B, BUB1, PYHIN1, MRPS33, TACR1, PCK2, GALC, ITK, TLR4, CHCHD4, RPA3, SNX12, KRAS, RHOA, TIRAP, TFB1M, ETFA, SYTL2, NRIP1, TUBB2A, CLK2, PDE8A, COL9A3, IRAK1, ZC3H12A, LAMB2, NOTCH1, STK39, TAF1, MAP1B, CPSF3, TNFSF14, DGKG, SLC12A9, ETS1, DNM2, B4GALT1, SLIT2, CHFR, STAG2, ANKRD17, PLVAP, SND1, SLC9A1, BRWD3, BGLAP, RPL31, MEF2A, MAPT, MORF4L2, WASL, SIPA1L1, APC, ZCWPW1, NDUFS4, GFPT1, HSP90AB1, SOS2, CCNF, SLC39A4, NKX2-3, NAGLU, SULT2B1, SH3BP1, AMPD3, BCL2, SPO11, S100A10, COL11A2, SMARCA2, LRP12, HIPK2, ADORA2A, PQBP1, STRN4, CYB5A, DKC1, ODAD4, CLDN14, XPNPEP3, FAM111A, DAPK1, COX4I2, ADD1, CASP10, FANCA, ERBB4, ACTG1, MYO1C, IL1B, CALCR, HSPA1B, MAP2K2, HOOK3, GSK3A, CLDN18, RNF180, SOCS2, CHRNA6, CRY1, HMGB2, RNASEL, GCM2, CRYZL1, CALR, SLC28A1, HGF, PEX11B, PPP1R15B, UBQLN4
